Paper: PMC5161600
Gene lists read by software from the paper's tables and supplementary files (Rummagene). Names were converted to human gene symbols, whatever the organism studied; row order is not kept.

Column: v1.xml-Table_1-Gene_Symbol
Genes (5): BMP1 TIMP2 RXFP1 MMP2 TIMP3
